Paper: PMC6380350
Gene lists read by software from the paper's tables and supplementary files (Rummagene). Names were converted to human gene symbols, whatever the organism studied; row order is not kept.

Column: v1.xml-Table_1-GENE
Genes (37): MDM2, TLE1, ATF5, BTG1, VGLL1, CDKN2B, ING2, RBAK, ECSIT, HDAC1, TCF7L2, TGIF1, SATB2, ANKRD54, ZNF232, BRCA1, SREBF2, CASKIN1, ANKFY1, SMARCC2, IRF2BP1, GTF2IRD1, BRD8, TARBP1, SMARCE1, TEAD4, PLRG1, KLF5, NR1D1, GATAD2A, FOXE1, ANKZF1, TAF4B, NR2F2, ZNF33A, EHF, ZNF148
